Paper: PMC6240145 (part 10 of 16)
Gene lists read by software from the paper's tables and supplementary files (Rummagene). Names were converted to human gene symbols, whatever the organism studied; row order is not kept.

Column: EC-18-0329-s002.xlsx-OB_miRNA_targets-Unnamed_20
Caption: Supporting Data 1
Genes (1935): RAB11A, RCAN1, PPTC7, PWWP2A, HDAC2, SAP18, ZNF622, ISM2, APPL1, RDH10, BTG2, DDX56, MTPN, DNM2, MTMR9, USF2, SLC4A7, ZBTB18, TPD52L3, ZC3H18, H2AC6, FNIP2, H2BC5, HSPA1A, SLC6A8, SSH1, TNKS2, NRXN3, VCPKMT, WDR6, SHOC2, NCK2, G3BP2, FADD, MBNL1, TAF15, TUBA1C, NTPCR, IFT54, CLDND1, RECQL, DDX5, RAB11FIP1, MAU2, POLI, SF3B3, ZFHX4, NEFL, KCTD7, NOL4L, IRAK1, EXTL2, TOB1, BRF1, PSMB6, PTCHD1, ATXN7, TNPO1, SRC, POLR2I, CENPL, LMNB2, SACK1G, H3C2, RC3H2, SATB2, ZMYND8, KLF6, RRN3, KMT2D, TBCEL, UBE2K, CELSR3, CUL4A, CCT7, SLC35B3, SH3PXD2A, DTL, KCTD2, PPP1CC, KBTBD2, SPEN, AHRR, COQ8A, FREM2, SOX21, FBXW11, BAZ2B, RAB12, PCBP2, UBE2W, SCD5, PROX1, APOLD1, PCNX4, SLC7A11, DDX23, EIF1, AHCYL2, ATP5PB, ATRX, RBM10, ILF2, AIDA, H4C8, BCAT1, ELOF1, HERC1, SHISA5, ZNF687, RNF180, ZFC3H1, SPAG5, TGFBR1, KIF5B, ARMC1, GPBP1L1, PFKM, GTF3C4, POLR1F, FLYWCH1, F8A1, TCF3, ASPM, DLX6, FAM168B, TTPAL, ST6GAL2, HIPK1, PFDN2, CCDC57, BRMS1L, INSIG1, KDM6B, TMA16, ETFA, SLC4A8, RBM27, TMED9, ANKS1A, KLHL28, ZBTB37, BTAF1, CTLA4, SCAF11, DUSP1, EHBP1, DKK3, LONRF2, VPS54, PCNA, KIF1A, SOX4, PLP2, NUP42, DCAF16, NAA30, GAPVD1, CCNB1, UPF2, NKAPD1, PARK7, IKZF5, DSCC1, HNRNPC, FOXN2, VCF1, TNFRSF10B, ZNHIT6, SLC12A4, H2AC18, MTAP, TCF4, PPP2R1A, FRAT2, ELP3, PELI1, RBMS2, DHX8, UBE2Z, CBFB, AFAP1, ORC5, GSK3B, MRGBP, RAN, H4C14, RGL1, CLOCK, HYPK, ITPRID2, BTBD7, PHLPP2, RHEB, ITM2A, LINS1, ITPR3, ATP11A, EIF4B, RNPS1, ACSL4, DIDO1, POMGNT1, SYNE2, ARPC2, CDKN3, RBBP6, SHMT2, LYST, MCMBP, GDPD5, SCYL2, H3C11, TPM3, KIF2C, GXYLT1, EYA4, ATP1A1, ZNF644, TGIF1, ZNF354B, COX4I1, UCHL5, MTF1, SSX2IP, CCND1, EFTUD2, ZNRF2, LDLRAP1, ZNF282, ZNF791, MAPK1IP1L, HMGA2, TBC1D9B, EIF3G, NSFL1C, PTS, HADHA, SCARB2, H3C4, GATA2, ZFYVE21, CD2AP, SLC40A1, TAX1BP3, PDE4DIP, IRS2, GLO1, MECP2, PLK2, KLF12, ATP7B, EID2B, RAD23B, FMN2, RREB1, NCOA2, DPF3, PSMA4, IGFBP5, P4HB, GTF2A1, HLA-DRA, WDR81, VPS4B, PKP4, POLRMT, SCARB1, H4C12, BSG, PER2, MSL3, TLR10, COL4A2, JARID2, DUSP6, PAG1, GNPNAT1, LRCH1, SETX, RASA3, NUP205, SLC25A3, GPR137C, RPA2, FOXJ3, CSDE1, DDIT4, MECOM, FCSK, PSMB1, CDK13, GPX3, ASAP1, WDR1, GET4, RBM12, BCL2L13, GOLGA4, SNF8, ATP2B4, UBE3C, RBBP7, DOP1B, MAN2A1, ESD, ORC6, CLIC4, SLC25A44, HELQ, YWHAQ, KRIT1, UBXN4, PAX9, TRAPPC11, PKN1, GIGYF2, ATP5PF, FAF1, ZNF276, LATS2, ANKLE2, MIER3, MARCHF7, ZNF45, MTFMT, IRS4, PPIL1, RNF182, SMC1A, AARS2, MYLIP, POU2F1, RNF145, ADRM1, MCM3, ARF1, CORO1C, CHN1, HLA-E, AURKB, MYH9, RPS3A, TMEM98, SNX13, CDK1, PMM2, ELOB, ZSCAN26, ZNF776, ARID1A, PAPSS2, NEK6, TNRC6C, ELP1, TAOK1, CKB, NUP43, TOM1L1, FHOD1, EPG5, ANAPC13, CPNE3, C6orf62, GID4, ELK4, PEAK1, KIAA1549, PPP1R12A, CHEK1, HNRNPM, ZNF84, PLRG1, DEPDC1, PKDCC, DPPA4, CBX5, SNAPC1, ZNF217, SLC1A5, DPY30, FRY, CTNNBL1, RPL11, ARIH1, COA7, NSMAF, SLC30A1, TMEM267, CTSZ, DYRK2, C1orf174, GADD45A, XPOT, CIC, SNX25, DCAF12, EDEM1, COL19A1, CDK5R1, CD69, AP3D1, CREBBP, NDST1, H4C3, TESK1, COL1A2, METTL21A, CERK, RNF11, PHGDH, RAPGEF3, ENTREP3, MRPL2, ERGIC1, TRMT6, ABCE1, PANK2, MYBBP1A, PDZD8, HDAC1, MIGA2, MARCHF5, ZSCAN25, C2orf69, ALKBH3, HIF1AN, PSMD3, CYBRD1, ATF7IP, JADE1, ELOA, TNKS, YIPF5, ATAD3A, STMN3, SPTLC1, TSPYL1, MBNL2, ATP13A1, PTPN13, FBXO30, EP300, ZNF420, VANGL1, SIPA1L1, TGFA, ZNF28, ALDH9A1, LAMP2, SLAIN1, ASB7, CACFD1, TRIM28, CAND1, BAZ2A, KANK2, EIF4G2, MCL1, ARCN1, UQCRC2, MARCHF8, PRDX3, RNF139, H1-10, HES1, APLP2, CBR1, CHMP7, CNDP2, DHRS7, ARPC5, ANKIB1, WAC, TRIB1, KHDRBS1, DROSHA, KHSRP, DDX55, CCNQ, GOLGA1, SNX9, FHIP2B, DYNC1H1, KDSR, CLTC, BCAT2, PPP1R3G, SUCLG2, GRHL1, TUBB4B, TRAPPC2, BCS1L, CDK6, OSBPL2, PITPNM2, ZNF507, NUP210, MKNK2, CREB3L2, NDUFA7, IRAK1BP1, NF2, TBL1X, PIK3CB, TIMCC, RCOR1, TALDO1, COPS6, ZNF566, ELOVL6, ATXN1, NUDT19, LGR4, LLPH, BTRC, EIF5B, FAM24B, CYP4V2, ZNF267, SAMD9L, MAP2K4, H2AC13, RANGAP1, SRSF5, SERTAD3, CES2, FAM47E-STBD1, TUSC2, PLEKHG3, GTF3C1, CDKAL1, ERCC6L, CCN2, USP31, TTC7B, CPEB2, KDM3B, PIP5K1C, TEX10, PSMC3, MYO5C, RPL27, LPIN1, ZNF551, PLEKHB2, SACS, MTMR14, E4F1, ARID4B, GRAMD1B, CLNS1A, NECAP1, P3H3, RCC2, ZNF470, IQGAP2, MYNN, METTL2B, JMJD6, BTBD2, ALG8, MRPL9, SMAD5, TSPAN18, NOAZFP, TLN1, CDK9, SPRYD4, TMEM222, NSD2, DHX30, AMACR, STEAP3, SNRK, ABCF2, IPMK, NOC2L, FAM110C, CCDC6, LBR, LHFPL2, STRBP, POP1, TUBGCP2, SEC23A, EIF3B, GATA6, HECTD1, UBE2G1, RRP9, PRPF8, KPNA5, EFNB1, NACC2, MEF2C, PANK3, MAPK8, EMSY, WDR20, CNNM4, PRKCE, ARRB1, NCOA3, QSER1, ABHD2, EARS2, IKZF2, WDR83OS, GATAD2A, STARD4, RNF40, HNRNPF, PITRM1, NEFH, PCYT1B, TRAPPC13, FGD4, FAM3A, ZNF140, RABGAP1, NR3C1, SIK2, LIMCH1, H4C9, SKI, MYO18A, ENO1, UBR1, MYH2, AP1S3, MED16, DHCR24, ZCCHC14, TRAF3, PDXK, MAPK9, RPLP1, CCT5, TFG, DENND6A, GNA13, ADM, CDC27, RBPJ, MAPRE1, ZMYM4, ZNF654, DEDD2, LRRC27, LIMD1, MRPL32, ZDHHC5, PIGS, TIAM2, NXN, GARNL3, CSNK2B, TUB, KLC2, TCOF1, CBX4, SOBP, MACF1, PSMA7, STX3, EFNB2, NDUFS1, SCAF8, PDLIM1, PDE4D, SELP, CXCL16, EEF1A1, CEMIP2, CHKA, DBN1, PPCS, GAK, RPS24, DNAJC13, XBP1, XPO1, C21orf91, SLFN5, PTBP3, HSP90B1, H3-3B, NT5DC3, CASK, SNX30, PPP4R3A, ZNF772, COX8A, MTR, TMEM161A, STAG1, ATMIN, FHL1, ZNF730, SLC25A38, NPLOC4, H2AC15, ADO, SPARC, MYO1D, DDRGK1, U2AF2, KLHDC10, YPEL5, ASS1, GOLGA8A, VPS35L, KIF24, LRRCC1, SLC35E2B, STK38, KPNA2, ESR2, USP11, MARCKS, MYO1C, POR, PRKCA, TSC22D2, LUC7L3, NRF1, AAGAB, LAMC1, RABGGTB, WEE1, CCDC86, ZNF785, AKAP10, MYO6, XRCC5, NLK, TFAM, ATP5F1B, FBN1, ATG5, RSPRY1, ZNF827, TLE3, EIF2S3, MTO1, S100A4, RPL8, HOXC8, STEEP1, IRF2BPL, CDS1, HSPH1, DUSP8, SHPRH, SEC24A, GPR180, SEMA3A, BID, FANCM, FAM199X, PRR14L, IGSF1, PFKFB4, ELAC2, PHACTR2, SIK1, DTX2, SLC9A7, FYCO1, CYB5R3, NIBAN1, ERH, HIPK3, CTSB, RORA, FBXL19, MACIR, CCDC181, ZBTB7A, PPP4R4, TMEM50A, SKIC3, AFDN, LUM, U2SURP, NCAPH, POLR1G, SETDB2, ZNF629, ERAP1, HOXA5, MAL2, ALMS1, DHX16, IPO5, UBAP2L, RNF121, SGPP1, FLNA, RAB21, LONRF3, BDP1, PPP2R2A, CC2D2A, GALNT7, DUSP11, DMXL1, TUFM, PAM, DBF4, CELSR1, TRIP13, HACD3, UBQLN1, MPP3, COPG1, PA2G4, MYEF2, SNU13, KLF2, PCGF3, ZNF174, AK2, URB2, GSPT1, MRPL3, MFN2, ASF1B, SLC19A2, PABPN1, MRPS35, CA5B, WASL, PCDH19, REXO1, BMP7, DDI2, PAWR, PDHB, VANGL2, HCFC1, SCLY, IPO7, FKBPL, SCN8A, HNRNPH1, CHAF1A, MLF2, MCUR1, HMGCS1, H3C6, ARL2, RAP2C, AIF1L, FKBP1A, NAA25, CARM1, FAM91A1, DNAJB12, GPHRA, TMCC1, SLC38A2, TMEM9B, CNEP1R1, H2AC11, SMURF1, SLC37A3, LRPAP1, TUBB3, ACLY, MDM2, NFIC, TMEM50B, ADAMTS1, TUT1, CAPRIN1, PDAP1, DAB2IP, DDX3X, TENT4A, PPRC1, KIF18B, BCL11A, KLHL36, CRK, GATM, GOLM1, RTN4, POP4, TYMP, FZD6, OTUD6A, ATR, USP1, ACTB, RAD54B, ACAA1, RPAIN, VCPIP1, CRTC3, RUVBL2, SLX4, TFPI, POLR3A, ZWINT, RANBP2, TGS1, GPATCH8, TP63, EZH1, QSOX2, SELENOT, RPS25, ZNF770, OTUD6B, PPP6R2, RPS5, HNRNPK, SSR2, ZNF672, THBS1, LARP1, RNF141, SP3, ATOX1, NTHL1, COG3, NIPSNAP2, MIER1, ALKBH4, CRBN, SLAIN2, H3C3, EIF1AD, REV3L, LRP3, H3C1, BMPR1A, PEX5, KLF4, NTN4, FDPS, TTC32, PMP22, PNISR, GOLIM4, SPOPL, TKT, CALD1, PMEPA1, ASH1L, SKP1, MARCHF9, BCL9, RPS14, PRDX5, SESN3, AMOTL1, STARD7, PRPSAP1, ARHGDIA, CHST9, MRPL37, SRP9, ECPAS, HYCC2, MRPL44, FTSJ1, PSMG3, TENT5A, TUBB, TONSL, BRI3BP, TCF19, GAN, KCTD5, PSMD11, IARS2, DCAF8, NSF, VARS1, DUSP4, HNRNPA2B1, KANSL3, SUFU, PTGER4, HNF1B, H3C15, PDS5B, ZNF224, EPHB2, KAT2B, PRRC2C, YBX3, DENND5A, SART3, PSMD2, PYGL, ZNF585A, RPP14, ATP2A2, STRN3, CDC25A, CUL5, OSER1, SLC3A2, CEP85, LRRC58, DDX39A, PXN, SAP30, FKBP8, ETV6, MAP3K7, ZNF780A, OTULIN, GABARAPL2, LTBP1, USP36, DAG1, IER3IP1, NUCKS1, ERGIC2, CLPP, AUP1, MMD, SREBF2, KIAA0232, CRKL, EBP, DIPK1B, PGBD2, CLK1, ZFYVE26, SLC6A9, FASN, GLCCI1, ZNF598, SACM1L, CFL2, RSBN1, USP10, H4C13, CAD, RBM4, MYL6, CTCF, OGA, DHRS3, FBXO28, TRIP12, FBXO45, MAP3K4, CPEB4, RHPN2, GRAMD2B, DAZAP1, MAP3K20, IL10RB, ASAH1, RPS15, SMAD2, NFATC2IP, ZBTB34, SF3B1, MIA3, H4C15, EIF2AK1, SLC35A1, AURKA, PTEN, CSTF1, FBXW7, RALGAPB, RAB8B, CHD9, SHISAL2B, ZNF703, SIN3B, PPP1R37, POLR2L, PIP4P1, DENND11, ABHD15, TAOK2, TXLNG, HSP90AB1, NEK2, ULK1, LNPEP, POTEM, RFFL, RPS15A, RTL10, HSPA1B, MTMR1, COPB1, PHF12, KLF3, FKBP4, PPIB, CREBZF, QTRT1, ZNF91, ACADS, ARID1B, ADRB1, CD276, SETD2, EZR, RPL39, H1-4, TCHP, BLMH, DCBLD2, NSD1, OAZ1, DCTD, USP9X, SLC7A1, MPG, CEP135, TWIST1, TOR1AIP2, ZNF211, NPC2, RNF38, BRD4, ASCL2, TUT4, NUCLEOLIN, NDUFV3, PIAS4, DNPH1, RAB23, KLF11, PDP2, OCIAD2, KAT2A, PRELID1, TTLL7, TMX4, MRPS21, CDV3, ZNF431, ZNF805, USP38, TBL1XR1, QNG1, MOAP1, TRAF4, HUS1B, TNFRSF13B, KPNA1, SURF6, TULP4, KMT5B, MAP1B, SURF4, IPO9, ATXN3, LSM7, CCDC47, FGF2, CORO7-PAM16, SMAP2, PPIP5K2, TMEM33, LRIG1, NPTN, RAB5A, EIF3K, VKORC1L1, SMIM13, COL5A1, RPL24, ABHD5, HNRNPLL, ATOSA, ARPP19, DHX36, ZNF678, SMAD7, MYCBP, CDC37, GFPT2, ZNF148, TXLNA, UBE2H, H4C4, TMC7, PLA2G15, SF3A3, KMT2C, ALKBH5, PHTF2, PRRC2B, ARRDC3, H4C5, PITX1, C12orf57, PALLD, ZFP91, STC2, EPB41L3, TTL, USP28, DYRK1A, TMCC3, GOLGA3, DLG5, CPSF7, TAF1, OPTN, LCLAT1, GDAP2, RPL28, KCNC1, NOTCH2, HERPUD2, SRF, RIOX2, RAP1GDS1, GATA3, R3HDM4, NRAS, NDUFS5, KLHL11, VAT1, MTMR6, RCC1, LMBR1L, RARS1, SERP1, UCHL1, FANCI, VCL, RAB36, IPO4, DORIP1, ITGA3, APPL2, MSL1, USP13, CAMKV, INHBB, HS3ST3A1, H4C11, STK4, CBX2, DIPK2A, PPP4C, PTK7, GSTP1, BLTP2, SGK3, CEP97, GGCT, ITGAV, TANC2, MBOAT2, SYNCRIP, PRKAR2A, MAML1, HOXA9, PPP1R12C, DBT, RPL3, CNIH1, RINT1, NIBAN2, PSMD5, MAP3K6, AGPAT5, PPP6C, SELENBP1, RBX1, CACUL1, DHRS7B, PPP1R15B, EMD, SNX3, PPARD, ANKRD13C, HSPD1, ATXN2L, WDR19, MCOLN2, ENOPH1, RIC1, DDX19A, BAK1, KIF3B, PLEKHB1, TET2, ZHX1, CSPG5, BBX, GPR137B, DPY19L4, CHTOP, TRIM33, BRAF, ELF4, UNC13B, IRGQ, EFR3A, SRPRB, FAU, GCLC, NBR1, NAGA, HAUS1, EDC4, EFCAB14, UBE2R2, SUGP1, PWP1, LAPTM4A, PCGF6, NOLC1, TPT1, VEZT, ZC3HAV1, RPS6KA4, SLC33A1, EEF1AKMT2, SLC11A2, TAS2R30, SKIL, ATXN1L, ZNF681, NUDCD1, CANX, H4C16, SYPL1, FBN2, ZCCHC2, ZNF503, NDC1, KDELR1, PGR, RCN3, EPS8, PITPNA, PEBP1, ARL5B, TM9SF3, CCAR1, NAB1, GABPA, SBNO1, LXN, RABEP1, H2AC19, PKM, STYX, KPNA6, EDRF1, GNPDA1, KRAS, NFKB1, DICER1, PDCD6IP, GUCY1A1, ITGB8, FHL2, XRN1, HSPBP1, SH3D19, ELK3, SETDB1, CEP55, NDUFB10, TMF1, ZKSCAN1, ERO1A, EPHA4, PLEKHH3, COL12A1, PRDM15, SIN3A, FNIP1, NADK, RNF103, DNAL1, PHACTR4, RHOT2, KBTBD6, MED13L, CLTA, SPTAN1, STAT3, RNF123, FOXN3, DCP2, FEM1C, NUP155, CCNI, CASP1, GLYR1, CRTC2, UBTD2, AMMECR1, MICU1, PRR12, IL17RA, DIAPH1, TEF, NDUFA5, KIFC1, DDX3Y, RPS10, KRCC1, DDX17, MT-CO1, RASAL2, RNF217, BACH2, TMEM184B, VPS37B, DSE, ARRDC4, FAM120A, BLTP1, H4C1, NFIA, LSM14A, ITGA6, MTHFD2, SFXN5, PUS7, OSBPL8, SCD, CLIC1, POLR2D, FBXW2, JAG2, H3C14, CTTN, PPAN, ANO10, CCNE2, CHCHD2, SUGP2, IK, GRAMD4, CNOT1, PCMTD1, SHC3, GCHFR, ARMC8, ELOVL4, PRC1, CD2BP2, SF1, TMED5, ATG16L1, SAP30BP, THOC7, ABHD18, KHNYN, NPTX1, MBNL3, PPM1B, UFSP2, GAREM1, BCL9L, NDRG3, HTT, RNF44, ASPH, TMEM160, PHTF1, TMUB1, PLCG1, WSB2, SEC14L1, PDPR, HNRNPU, DSTYK, ASXL2, TRMT10C, RECQL5, UBIAD1, VLDLR, RAD17, GHITM, H2AC7, PON2, RPL15, BSN, RIC8A, EIF3C, CDC42SE1, NUCB1, CELF1, RAB3B, TPCN1, MYO19, STK35, CCT6A, BSDC1, HNRNPA1L2, SPCS3, CPLANE1, SARS2, SLC25A33, KALRN, MCCD1, YIF1B, CCNE1, H2AC16, RNF2, FARP2, RPL22, PBX2, LRP6, KCTD20, SLC36A4, JADE2, E2F3, TTC9, COPS2, COL18A1, SNRPE, GDF1, B4GALT2, MDN1, DNAJA3, SLC20A1, AHCYL1, ABL2, EEF2, CCNJ, PSMD12, TGFBRAP1, MED19, DACH1, SETD1B, ACACA, MTHFSD, IL6ST, HSPA8, VBP1, DSEL, FAM20C, PTGFRN, EVI5, TES, ASAP2, LMTK2, HMGCR, METTL6, MBTD1, JUN, ZNF264, PHF13, WDR18, VIM, DR1, KANSL2, PIK3C2A, RNF4, BAG6, CMTM6, AXIN1, WIPF2, ITGA5, GLOD4, MCM7, ATP8B1, SLC25A32, WNT5A, MEPCE, TNFRSF11B, THUMPD1, COX18, DYNLL1, RTCB, KPTN, AP2B1, PURB, PHIP, RAD21, TTC5, TMEM205, SAFB, KAT6A, LCOR, LIN54, PCDH7, SYNJ1, ZBTB4, NKX3-1, POGZ, USP45, NLE1, HMGXB3, KCNC4, TRIM23, KIFBP, MYO5A, RXRB, DOT1L, RAB29, IGF1R, KMT2A, CCSAP, ME2, FYN, AEBP2, FLAD1, PSMF1, CDKN1B, IFI16, PHF10, AXL, CTNNB1, NUFIP2, TERF2, TTI1, SUCLG1, CERS6, DNAJC27, RASA1, CPEB3, HDGF, MYBL2, XYLT2, HMGB1, BMAL2, QKI, GNG7, ZNF800, TUBB2B, RFX1, EDEM3, ZNF615, ZNF430, BRD2, DUSP5, DHX15, ZNF41, GAPDH, PI4K2A, F8A3, CISD1, USP33, PRR11, CHCHD5, ZXDA, CCDC28A, SNRNP70, PDIK1L, ITPR1, SUPT5H, FLNB, MFSD1, MYC, H3C13, TMOD3, SLC4A2, GNAQ, PTPRD, PLA2G4F, DDAH1, ACTR1A, ACAT2, PFDN6, NEO1, RPL37, GOT2, INSIG2, RBFOX2, CHD7, ITCH, DCTN2, IBTK, JMJD1C, CUX1, H3C12, SREK1IP1, H4C2, ZNF793, RAB8A, PTAR1, DENND4B, TECPR2, TBX3, H3-5, OPHN1, ATP5F1A, ZFYVE16, HEATR6, TPPP, TAB2, SCML2, FHIP2A, FEM1B, KIF20A, HEATR1, CTC1, RPL7A, NPM1, MYO1B, CARS1, ADAMTS5, SERINC1, SARAF, DNAJC21, ARHGEF10, ZC3H11A, IRF1, ABCA3, METTL2A, SLC2A6, TSPAN3, PTBP1, UBAC2, HBP1, ARFGEF2, MKRN2, RAVER1, SDC2, MAST4, KIAA1671, CD59, NUP153, CCDC88C, KATNB1, FNDC3B, SV2A, CPSF6, UTP15, HIP1R, FPGT-TNNI3K, RABGEF1, STK25, WDR37, AFF4, SFXN1, BTK, ABCD3, RPL18A, CTTNBP2NL, SLC39A8, PLAG1, NCDN, H2AZ2, RRM1, NUDCD3, ARL1, SMC3, ANKRA2, EIF2B2, AARS1, CBFA2T2, CCND2, PCGF5, SMARCD2, ZNF24, TMEM74, RPS8, GEMIN6, RBM47, DUSP10, EXOC5, PDIA4, OGFR, HACD4, SH3BP4, KLHL42, GTF3C2, SIKE1, IFT172, TRAP1, LATS1, NEK7, DTWD2, DHTKD1, MAP4, NAPRT, PTPRJ, ANP32E, NFIB, FAR1, OSGIN2, CDK11A, UBE2Q2, YWHAB, COL4A1, DNAJB9, WDR26, MED13, C11orf24, MARCHF3, METTL16, NEXMIF, EFNA5, SYNPR, RLF, BTF3, ZBTB22, BCL6, AZIN1, CLDN11, TPRN, AP1G1, ITGA8, DDX6, BCL2L11, SERINC5, SLC60A2, TRAM2, RBSN, TSTD2, APH1B, MEN1, SYT1, N4BP2, IQGAP1, CBX6, MKI67, HIVEP1, LDLR, RNH1, SUPT16H, MTF2, CTBP1, PTGES2, HPS6, THAP12, KLHL3, RNF128, P3H2, JMY, MEF2D, CIT, CAMK1D, ANKH, ZNF721, BEND3, BFAR, FXR1, LEPROT, CCDC186, CLSPN, RPL13A, TRMT61A, EPHA7, KPNA3, SMAD4, DCAF6, PAX3, NFAT5, VPS41, MBD6, SLC9A1, CAMTA2, C19orf12, NFE2L1, HSD17B10, FOSL2, SNN, MINK1, SETD5, GATAD2B, GBP4, CYP7A1, SZRD1, RP2, NMD3, SRRT, GNAI3, PIGA, ZFHX3, CDH1, UGP2, HCN2, UGDH, H2AC4, FAM135A, PHLDB2, PTP4A2, TMED10, TSR1, UBE2D3, RASSF3, POLE, CEP20, RRBP1, PLEKHA1, ZNF121, GGA2, TBC1D10B, HIPK2, ABI3BP, DUSP12, MAFG, DOCK9, KPNB1, RPS23, ATM, SRPRA, GOLGA8B, PAPOLA, SETD7, MAFK, RIOK1, GANAB, RELCH, SUCLA2, KLHL15, CDC20, HAND1, SLC25A36, LARS1, EIF3I, MAVS, GPHRB, UBE4B, DUS2, NHSL1, PFN1, CBS, SEL1L, CSTF2T, MLX, OGT, ANXA11, TNRC6B, DSTN, BRCC3

Column: EC-18-0329-s002.xlsx-OB_miRNA_targets-Unnamed_21
Caption: Supporting Data 1
Genes (1909): EIF2AK1, OPTN, THOC7, MTFMT, MKNK2, ACLY, CUL4A, EEF1AKMT2, GABARAPL2, NHSL1, PSMD11, DUS2, ARPP19, SMARCD2, UBTD2, CHKA, PLEKHB2, POLR2I, ELOVL6, BDP1, ZCCHC2, TAOK2, NUCKS1, SUPT5H, MSL3, CDC25A, LAMP2, DNAJC21, TLE3, RPS25, CAD, STRBP, PSMA4, RNF182, PCDH19, ZHX1, GOLGA8B, RALGAPB, SEL1L, ATP5F1B, JMJD6, GNPDA1, HSPD1, AZIN1, SRPRB, DHRS7, RPL11, EIF3C, TECPR2, AFF4, GOLGA8A, FAU, RBM4, PPARD, H3C4, MMD, LAPTM4A, POLR2D, BCL6, MYL6, CEP97, RAB5A, ERO1A, NUP153, TPPP, THUMPD1, HNRNPA2B1, ZNF430, RPL39, KLHL36, PDIA4, GPBP1L1, CSNK2B, POLR2L, ASB7, MRPL37, ERCC6L, LUC7L3, MED19, PHIP, ATRX, SRP9, FHOD1, IKZF2, KRIT1, RAN, MAP2K4, SEC23A, TAF1, NLK, SELENBP1, LAMC1, DIPK2A, NPM1, SLC33A1, SF3A3, FZD6, PTGFRN, PAG1, FKBP4, ZFYVE21, SGK3, FBXL19, SIK1, KDM3B, CPEB3, C6orf62, BTK, DCP2, GRAMD4, DCAF8, TRAM2, CXCL16, AMMECR1, SSH1, PHACTR2, WDR83OS, TRAF4, TWIST1, CUX1, PGR, SNX9, NEO1, NTN4, ABI3BP, AK2, IRF1, MECOM, COA7, DSE, TPM3, DUSP6, PIGS, CSTF1, SLC4A2, HERPUD2, SAFB, HBP1, CCDC186, LATS1, KANSL3, KLF4, ELK4, SIN3A, PWWP2A, WDR26, ATP1A1, TMEM160, RAB3B, TSPAN3, FAM91A1, NFIB, ASAP2, CCT5, PHF13, IRS4, ZNF703, RAPGEF3, PNISR, SLC39A8, U2SURP, RCN3, ADO, ARCN1, KLHL28, PANK2, ZNF267, MBD6, ELOA, ASS1, RPS23, COPG1, MTR, PER2, TUBGCP2, GLCCI1, FOXN3, TSPAN18, KMT2D, CD2BP2, BRF1, PSMD5, CPEB2, FLNB, HTT, SLC6A9, ZBTB34, ELF4, AURKB, TMEM267, NRXN3, SNX25, TEF, TUBB4B, ZFP91, BAG6, DDAH1, CCT6A, CUL5, CELSR3, AAGAB, ZNF672, GGCT, VLDLR, OGT, GRAMD2B, LLPH, KLHDC10, CCND1, WAC, HCFC1, RCC1, NFE2L1, RCC2, DIPK1B, MINK1, ARL5B, LARS1, TRIP13, LDLRAP1, LGR4, TBC1D9B, SIKE1, COL4A2, ZFHX3, MAPK1IP1L, PELI1, PHACTR4, PAPOLA, FBXW11, MPG, EIF3I, CBX4, CARM1, KIF2C, AHCYL2, EIF2B2, GPHRA, RNPS1, COPS2, BLMH, KCTD7, SYNJ1, TENT4A, SETDB2, WSB2, PCNA, SETX, APPL2, ZNF431, ENTREP3, NKX3-1, FKBPL, VAT1, KIAA1671, TUFM, H1-4, PEX5, GDF1, SPOPL, SLC19A2, PPP1R15B, CNNM4, SARS2, ARID1B, H3-3B, TGS1, MCUR1, NUP43, MTAP, HUS1B, FGD4, SDC2, MYCBP, ZNF28, PPP4C, TGFA, DLG5, RNF44, OCIAD2, HSPBP1, PTK7, EEF2, SHMT2, RPL3, VEZT, EARS2, TET2, TSTD2, GEMIN6, SPTLC1, NDUFS1, SNF8, RAP2C, SF1, HACD4, BCS1L, SLC25A36, PUS7, CPLANE1, CALD1, CELF1, OGFR, DR1, PHTF1, DNAJC27, HES1, NDC1, RBMS2, XYLT2, ZNF211, NAA25, MOAP1, KIFBP, POU2F1, AP1S3, IPO4, COQ8A, GAN, MRPL3, LRPAP1, ZFC3H1, MAU2, EDRF1, NSD2, MSL1, CBFB, ZBTB18, STAG1, AIF1L, LNPEP, DDI2, TFPI, HAND1, HNRNPM, KCNC1, POLR1G, MAP4, TBL1X, TCHP, SRC, EPHA4, ZNF276, CNEP1R1, FBXO45, SCYL2, PFKM, RPS6KA4, PXN, PKN1, TRMT61A, CCND2, EIF1AD, NKAPD1, TMA16, EPG5, ZXDA, H1-10, VPS41, AGO4, ATP7B, ZNHIT6, PPTC7, MTF2, GPX3, RLF, ZNF678, CDKN3, COL5A1, HNRNPH1, TRIM23, ABCD3, ZNF91, PPP4R3A, ATG16L1, RTN4, GPATCH8, STK35, TAB2, TNFRSF11B, PRPF8, FAR1, CKB, PHTF2, PITX1, TMX4, FBXO30, PDAP1, ZNF264, AMOTL1, JMJD1C, FGF2, PHF12, BMP7, ZNF551, SLC2A6, PLA2G15, DAG1, ZDHHC5, ZBTB7A, ARIH1, TSC22D2, DNAJA3, ANAPC13, IK, DCTD, MYBBP1A, TUBA1C, CCDC28A, DORIP1, ASAP1, TGIF1, MYO1D, ELOVL4, FMN2, ITGA3, DNAJB9, MCMBP, USP10, IPO9, RORA, SLC35A1, SNX13, ZNF721, DPF3, IL10RB, RPA2, PSMF1, SYT1, NUP205, RNF141, P3H2, COL18A1, HELQ, B4GALT2, CENPL, NSFL1C, GNAQ, PLEKHG3, SUCLA2, ABHD5, FOXJ3, DDX6, ASCL2, RPS24, RABEP1, RBBP7, TPD52L3, METTL16, PPIP5K2, SPEN, HLA-E, PWP1, STK38, PLCG1, MIER3, GALNT7, KLF3, CCDC181, H3C13, TUBB2B, CDC20, SETD1B, ZNF629, SMURF1, GCHFR, APH1B, MYLIP, GDAP2, NRAS, PDHB, CD2AP, ZNF644, PLEKHA1, FBXW7, CCSAP, AUP1, SEC14L1, GTF3C2, FNIP2, DDIT4, SLC1A5, ERH, ARF1, CBX5, ZNF84, H4C8, ANKRD13C, CARS1, APOLD1, EIF3B, HEATR6, SMAP2, TLN1, HNRNPA1L2, MRPL9, C12orf57, PSMB6, TMEM50A, PRKAR2A, SH3D19, SLC35E2B, CDKAL1, CLOCK, IGSF1, HSP90B1, SPARC, ILF2, HDAC2, ARPC5, IFI16, UGP2, RPS15A, JAG2, KMT2A, GADD45A, NOTCH2, USP1, IL6ST, NR3C1, EBP, POLI, HAUS1, COL12A1, H3C15, FEM1B, NT5DC3, CHMP7, SEMA3A, TOB1, KIF1A, AP2B1, CRKL, ORC5, RPS8, MBOAT2, PMP22, NXN, RIC8A, STYX, ZNF776, UBE2R2, KATNB1, PDZD8, COX4I1, DCTN2, LHFPL2, TRIP12, IRGQ, SRPRA, LATS2, EIF4B, UQCRC2, CCNB1, NFAT5, TCF19, CLIC1, RPL28, TUT1, HSPA1B, KPNB1, USP11, CBS, PURB, LINS1, SHISAL2B, CDK13, BCAT2, BCL2L11, SKI, CLTC, MPP3, SGPP1, RPL37, PLEKHH3, BRD2, ZC3H18, TXLNG, PTGER4, CHD7, TXLNA, LEPROT, XPO1, PARK7, NCOA3, SLC3A2, MTF1, OTUD6A, PSMC3, CLK1, DDX17, CCNE2, RAB8A, AIDA, C11orf24, IFT54, LYST, TRIM33, CSPG5, RHOT2, EFNA5, GPR137B, NOLC1, FHIP2A, IPO7, DYRK1A, TNRC6C, CBFA2T2, BTBD7, RSBN1, MED13, GSPT1, RBSN, GPR137C, PA2G4, TMC7, SESN3, PCDH7, DPY19L4, BTAF1, DICER1, NF2, MRGBP, ERGIC1, ZBTB4, RNF145, SERINC5, NEK2, CYB5R3, ZNF598, ZNF687, CLDND1, NDUFS5, CHCHD5, CDK6, NOL4L, E4F1, HNRNPLL, ZNF780A, RPLP1, ZNF785, DDX3X, RPL18A, ITCH, APLP2, UNC13B, EEF1A1, RRM1, ARPC2, SACK1G, ADRM1, TFG, STMN3, FHL1, USP28, PSMD12, FAF1, TERF2, NCAPH, DNAJB12, TUB, C1orf174, SLC7A1, GTF2A1, HOXA9, XBP1, SLC4A7, IER3IP1, ACSL4, DYNLL1, ACAA1, RAVER1, VPS37B, WDR1, NCDN, ZNRF2, SPTAN1, IL17RA, FAM168B, SIN3B, PIK3CB, KIF20A, DKK3, ARL2, GARNL3, USF2, SKIL, SMAD5, VBP1, LARP1, ZNF800, SNU13, BTG2, RPL8, GAPDH, GOLGA3, NSD1, KPNA2, ASPM, ACTB, ARRB1, AURKA, RAB8B, ATP5F1A, SMC1A, HYCC2, ELP3, OTUD6B, NUDCD1, SLC25A3, CTTNBP2NL, NFKB1, CAND1, CYBRD1, CDH1, RASA1, SIK2, H2AC11, UBE2H, TMEM222, RSPRY1, ESD, PDP2, ELK3, GPR180, ZNF217, MAVS, HIF1AN, RPS15, DDX23, MRPS21, OSBPL2, COL19A1, TIAM2, ZNF174, YIPF5, DCAF16, TMUB1, EIF1, CYP4V2, IBTK, MCM7, SLC9A7, GTF3C1, METTL2B, GATA6, DUSP8, AFAP1, TUBB, MCL1, QSER1, DHCR24, PKP4, DROSHA, RTCB, MBNL1, DSTYK, ZNF791, IQGAP2, TMEM33, TMEM9B, HDGF, VCL, AP1G1, NDUFV3, CRTC3, DHX30, LRP6, KLC2, ZNF654, SARAF, BCL9L, SFXN1, EZR, ZNF282, CTTN, SKIC3, KAT2B, TENT5A, CDK1, VCPIP1, MAPK8, TTC32, RPS10, ANXA11, HNRNPF, DNPH1, CDC27, ZNF681, FTSJ1, FAM24B, HSPA1A, RASAL2, ZNF24, MEN1, NUP42, KPTN, FEM1C, FXR1, LPIN1, OPHN1, PFKFB4, ZNF148, KBTBD2, FBN2, RNF128, CRK, CD69, MAP3K7, DUSP11, CDK9, ATP13A1, CSTF2T, AGO1, ZNF470, CLNS1A, GRHL1, LRP3, VCPKMT, KDM6B, QKI, ATXN1, JMY, CPNE3, MAML1, KMT2C, KPNA1, RANBP2, MTMR14, IKZF5, PPCS, PDPR, SMC3, ATF7IP, DHRS3, ANKRA2, RBX1, STK4, HNRNPK, ZSCAN25, PIK3C2A, H3C14, SV2A, NIBAN2, ADAMTS5, IRF2BPL, PTPN13, ST6GAL2, CBR1, STEEP1, EFCAB14, ITGB8, ACADS, KLHL42, PSMD3, P4HB, BCL9, TAS2R30, PRPSAP1, CCDC86, PPP6R2, GABPA, GLYR1, MRPS35, SLC11A2, CTNNB1, ZFYVE16, PITPNM2, DENND6A, RNF103, P3H3, CORO1C, RRN3, TOM1L1, WASL, FBN1, NOAZFP, NMD3, MARCHF3, CACFD1, CEP135, HOXC8, SYPL1, TESK1, GCLC, DENND4B, JARID2, KCTD5, ATR, PCYT1B, SELP, DUSP5, ZCCHC14, HIP1R, NBR1, UPF2, DBT, VARS1, RFFL, H4C16, DHX15, TMF1, MARCHF9, EIF5B, CA5B, LRRC58, RC3H2, TCOF1, CHN1, LMTK2, RNF38, MBNL2, KLHL15, KANK2, MDN1, DHX16, IFT172, MBNL3, KIF3B, CCDC47, NDST1, ABCF2, EFTUD2, PFDN6, ATP5PB, CBX6, PAM, MARCHF8, TMED9, ARRDC4, RIC1, ALG8, DAZAP1, MEF2C, DTL, PTS, UCHL5, MAL2, FLAD1, UBE4B, SLC7A11, ZSCAN26, AHRR, TAX1BP3, PCMTD1, MARCHF7, EPB41L3, IRAK1BP1, TTC5, PPP2R1A, LSM14A, MIER1, ARL1, DBF4, EYA4, BCL2L13, GOLGA1, PPIB, CERS6, TAF15, FREM2, TPCN1, CAMKV, CDS1, ZC3H11A, CTC1, GIGYF2, THAP12, NAA30, ABHD18, SNN, SCML2, HMGA2, ENOPH1, FPGT-TNNI3K, PPAN, STX3, CLPP, SYN2, PIGA, RNF11, KHDRBS1, ANO10, HNRNPU, CLDN11, MCCD1, TTC9, HCN2, KLF11, EFNB1, ITPR3, EHBP1, RBM47, MAP1B, FAM3A, ERGIC2, MKI67, ABHD15, ZNF224, CYP7A1, KIF5B, RELCH, RRP9, FBXO28, ALKBH5, PTPRJ, CHD9, TRAPPC11, RNF2, QTRT1, MARCKS, SH3BP4, MYO5C, PLK2, NEK7, RAB36, PTEN, MTHFSD, KLHL11, SZRD1, U2AF2, RPL27, EPS8, USP13, LCOR, TBL1XR1, KIAA0232, ZBTB37, HSD17B10, IGF1R, AP3D1, DDX3Y, PDS5B, UBE2K, JADE1, CCT7, RAB12, BSN, SLC25A44, ORC6, GSTP1, XRCC5, LMNB2, RAB11FIP1, UBAC2, CEP20, PPP1R12A, SATB2, SSX2IP, STEAP3, RP2, ZFHX4, MYC, CD59, MCOLN2, PRR12, TRAP1, ARMC1, URB2, YWHAB, AXL, FLNA, MCM3, LRRCC1, NRF1, BSG, SART3, DTWD2, ALDH9A1, PON2, VANGL2, ASPH, MKRN2, MED16, TSR1, KPNA3, TMEM98, CACUL1, PALLD, ZNF121, HOXA5, XRN1, CTSB, ATG5, USP38, RPL22, RANGAP1, MTMR9, CES2, ARHGEF10, BLTP1, OTULIN, NIPSNAP2, TKT, FAM110C, CAMK1D, DDX56, MYEF2, GANAB, GATM, DOP1B, KDSR, ALMS1, SERTAD3, STBD1, WDR19, CAPRIN1, GAPVD1, ATOSA, CHTOP, TMEM50B, SOX4, NSF, CPSF6, ATXN1L, RASA3, FANCM, RNH1, LCLAT1, UBE2W, KLF2, FAM199X, POTEG, GLOD4, ZMYND8, PSMB1, KAT2A, SEC24A, EXTL2, CTLA4, SMAD7, SCAF8, GSK3B, PTBP1, RHPN2, SNRK, PTBP3, TP63, KLHL3, EIF4G2, SERINC1, GDPD5, AMACR, SFXN5, RBPJ, R3HDM4, NOC2L, MED13L, PTCHD1, CCDC88C, SNX30, HMGCR, EIF2S3, BLTP2, INSIG1, N4BP2, H4C11, TNFRSF10B, UBE3C, MAFK, METTL21A, SETD7, RBBP6, HEATR1, PAPSS2, TEX10, USP9X, STRN3, SLC25A38, SCARB2, DYNC1H1, ZNF805, EPHB2, SP3, SLAIN1, SMAD2, NLE1, SLC60A2, SOBP, PPP1R3G, SNX3, REXO1, TTLL7, ALKBH3, GATA2, NPLOC4, MAN2A1, SETDB1, RNF180, TMEM184B, RRBP1, FASN, DSCC1, ITGA8, DENND11, SCN8A, CTCF, ANKS1A, UBE2Z, COX8A, SREK1IP1, SHC3, JUN, DDX55, BTRC, ATP8B1, GAK, CMTM6, MLX, MAPK9, HIPK1, RABGAP1, PPP2R2A, BMPR1A, RPP14, GFPT2, DNM2, ELAC2, DNAJC13, MYO1B, PRR14L, ADM, RAD54B, RECQL, EMD, DHX8, NUP155, WDR81, BRMS1L, CNDP2, FOXN2, ETV6, H3C12, ZNF585A, LONRF2, TTL, RPS3A, COX18, GATAD2B, NUDCD3, DENND5A, ITGA5, CSDE1, KHNYN, DUSP10, EIF3K, FCSK, BCAT1, DUSP4, MFSD1, YWHAQ, H2AZ2, SLAIN2, GGA2, RPL24, NEFL, SIPA1L1, IRAK1, RECQL5, KAT6A, SSR2, MYH9, VCF1, POLR1F, TULP4, ABL2, SLX4, MEF2D, FNDC3B, COL4A1, OSGIN2, KIF24, MAP3K4, CFL2, PTP4A2, FAM120A, RBM10, EID2B, RBM12, DAB2IP, PDXK, RAB29, CASP1, RNF121, UFSP2, MARCHF5, ASF1B, ACAT2, TGFBRAP1, UCHL1, ATXN3, ASH1L, SCLY, REV3L, FLYWCH1, MAST4, TCF3, SCARB1, LRCH1, CDC37, RIOK1, HIPK2, LONRF3, TUT4, NDUFA5, ZNF507, MICU1, PSMD2, DDRGK1, USP36, ZWINT, ATP5PF, DIAPH1, ZNF730, PCGF3, LMBR1L, SUGP1, VIM, HSPA8, SOX21, FARP2, RPL13A, FKBP8, ZKSCAN1, ARHGDIA, ZNF41, DEPDC1, CHEK1, CHST9, DCAF6, SAMD9L, UBR1, ZNF793, EFNB2, DHRS7B, FRAT2, DPY30, MAPRE1, S100A4, SPAG5, UTP15, TBX3, GNAI3, HSP90AB1, RNF4, ECPAS, KLF12, UBE2G1, CTSZ, JADE2, PCNX4, FOSL2, TTC7B, IARS2, FHL2, TRAPPC13, ATXN7, BRI3BP, CASK, KANSL2, NEXMIF, DDX19A, CRBN, OSER1, RHEB, MYO6, RREB1, AHCYL1, GRAMD1B, NFIC, ASAH1, PLAG1, HNF1B, CANX, WIPF2, SAP18, XPOT, DOCK9, RPS5, BRAF, PEAK1, DPPA4, PYGL, SACM1L, PRKCA, SPRYD4, CLSPN, ATP2B4, SLC30A1, UGDH, SHISA5, MACF1, ESR2, ANKH, ABHD2, HMGB1, ELP1, PPM1B, PFN1, DSEL, FYCO1, PIP4P1, TRMT6, GOLM1, VANGL1, DIDO1, EPHA7, OGA, PGBD2, BMAL2, SLC6A8, CCN2, MYBL2, HYPK, PRKCE, SRSF5, SF3B1, QNG1, CHAF1A, ITGA6, PKM, SNAPC1, TMEM161A, TNRC6B, TMEM205, FYN, SYNCRIP, MIA3, PBX2, HLA-DRA, SCD5, PDIK1L, TRAPPC2, WDR20, GNPNAT1, QSOX2, ARRDC3, BACH2, TMCC3, PRDM15, UBE2Q2, NSMAF, TUSC2, H2BC5, EDEM1, NADK, ARID4B, ZNF503, SLC36A4, HSPH1, HERC1, ANP32E, RPL7A, LIMD1, KIF18B, FRY, NUCLEOLIN, EXOC5, DBN1, PITRM1, SYNE2, SLC35B3, AARS1, ETFA, SRF, SLC4A8, PAWR, MLF2, TTI1, POP1, POLE, SLC40A1, NUP210, STARD7, STC2, LXN, PRELID1, MAP3K20, METTL6, NAB1, GNA13, ZNF622, ALKBH4, RAP1GDS1, NCOA2, PFDN2, DDX39A, RABGGTB, CD276, KCTD20, NPTX1, PRR11, DCAF12, DHTKD1, HIPK3, FAM20C, TGFBR1, ZNF772, IGFBP5, NPTN, CDV3, ATMIN, GET4, PDE4DIP, NECAP1, MTMR6, GLO1, WNT5A, METTL2A, UBXN4, WDR18, C2orf69, CNOT1, CLTA, PSMG3, KCNC4, ITPRID2, ELOF1, RNF123, ZNF827, NDUFB10, ASXL2, EDC4, POP4, CDK5R1, MTO1, ITGAV, FADD, RUVBL2, AKAP10, NTHL1, EP300, BAZ2B, BEND3, ZNF45, ATM, CAMTA2, RNF40, NACC2, ISM2, EVI5, OSBPL8, DYRK2, TM9SF3, SURF6, MRPL32, HECTD1, LSM7, DOT1L, RFX1, UBAP2L, THBS1, PITPNA, HPS6, UBQLN1, CRTC2, CISD1, DMXL1, ZMYM4, UBE2D3, PPRC1, SPCS3, SLC12A4, HMGXB3, ADRB1, COG3, ARFGEF2, PCGF5, KCTD2, RNF217, HMGCS1, YPEL5, POLR3A, PPP1CC, TLR10, GOLGA4, SNRNP70, CERK, ZNF770, ME2, TTPAL, SH3PXD2A, KRAS, SUFU, SACS, TNFRSF13B, NIBAN1, BRCC3, TONSL, TSPYL1, BAK1, NEFH, KMT5B, SLC37A3, RCOR1, IPMK, CCAR1, TRAF3, H3-5, SF3B3, ATXN2L, SMAD4, POGZ, PMM2, DUSP12, SKP1, BTBD2, KALRN, NAGA, RAB23, CDKN1B, CC2D2A, C21orf91, ZFYVE26, RXRB, PANK3, KLF6, RGL1, MACIR, TPRN, STARD4, RINT1, HADHA, SLC9A1, ANKLE2, MRPL44, RTL10, HDAC1, TYMP, TANC2, LUM, ANKIB1, CNIH1, LIN54, EIF3G, MAP3K6, AFDN, DTX2, SETD5, RDH10, FBXW2, KPNA5, IQGAP1, ARID1A, CORO7-PAM16, CREBZF, FAM135A, CIT, GOLIM4, BTF3, PABPN1, PPP6C, CREBBP, SHPRH, BRD4, MRPL2, RAD21, NAPRT, AXIN1, CEMIP2, PHLDB2, PRC1, AEBP2, GBP4, PRRC2C, H2AC7, PPP1R37, MYH2, TFAM, DHX36, NFATC2IP, ZNF140, MECP2, KRCC1, MAFG, ITM2A, DSTN, GATAD2A, SERP1, SLC38A2, DACH1, LDLR, GNG7, CELSR1, KIAA1549, DEDD2, STAT3, PSMA7, NTPCR, TMOD3, MYNN, SLC20A1, DUSP1, PLEKHB1, SHOC2, IPO5, MEPCE, VPS54, H2AC13, ZNF615, CTBP1, MYO18A, ADAMTS1, RNF139, DCBLD2, SCD, VPS35L, TIMCC, H4C3, PLP2, PLA2G4F, KDELR1, SYNPR, SUPT16H, PEBP1, FDPS, TMEM74, MARS1, ZNF566, SUCLG2, PROX1, TNPO1, MFN2, LRRC27, PHF10, CCNE1, HS3ST3A1, SLC25A32, GHITM, UBIAD1, CBX2, SNRPE, GAREM1, SAP30, KBTBD6, PMEPA1, MYO1C, ENO1, ZNF354B, RASSF3, HACD3, HNRNPC, PCBP2, BSDC1, CDC42SE1, PPP4R4, ERAP1, CREB3L2, RPL15, ELOB, RAD17, PHLPP2, CCDC6, AARS2, YBX3, SETD2, VPS4B, PLRG1, RCAN1, FHIP2B, LBR, BFAR, CEP85, ACTR1A, DLX6, PDLIM1, KPNA6, EZH1, SBNO1, USP33, IRS2, LRIG1, TMED10, NPC2, PI4K2A, INHBB, GATA3, E2F3, MTHFD2, SUCLG1, DDX5, DNAL1, GXYLT1, ARMC8, TBC1D10B, GOT2, PAX3, ATP2A2, SRRT, GPHRB, OAZ1, AGPAT5, TMCC1, CLIC4, TALDO1, POR, PRDX5, USP31, ULK1, BCL11A, NCK2, NEK6, CCNI, BBX, MYO5A, NUFIP2, CHCHD2, WEE1, NUDT19, SCAF11, PTPRD, STK25, FNIP1, COPS6, VKORC1L1, CCDC57, TNKS, SREBF2, TRIM28, RIOX2, RBM27, RAB11A, PPIL1, USP45, MDM2, SURF4, NFIA, ATAD3A, PTGES2, EDEM3, MBTD1, GID4, RAB21, ABCA3, PIAS4, PRDX3, RABGEF1, TAOK1, ITPR1, MTPN, TMED5, YIF1B, ZC3HAV1, RPS14, CDK11A, SLFN5, COPB1, FANCI, EMSY, NUCB1, WDR37, CIC, SAP30BP, NDRG3, RBFOX2, PTAR1, TNKS2, CEP55, G3BP2, CCNJ, KHSRP, PIP5K1C, POLRMT, CPSF7, RPAIN, SELENOT, EFR3A, PHGDH, ZNF420, TPT1, CPEB4, POMGNT1, RAD23B, TBCEL, TRIB1, TCF4, HIVEP1, TES, APPL1, INSIG2, CTNNBL1, ATP11A, BID, LIMCH1, SLC25A33, PDCD6IP, PCGF6, LTBP1, TRMT10C, BAZ2A, TOR1AIP2, SMIM13, ABCE1, H2AC6, PPP1R12C, MIGA2, GUCY1A1, C19orf12, COL1A2, MTMR1, FKBP1A, PAX9, GTF3C4, RARS1, WDR6, PDE4D, SUGP2, ATOX1, PKDCC
